Paper: PMC13569428 (part 2 of 3)
Source: Rummagene, which extracts columns of genes from supplementary tables. Genes are given as human symbols even where the study used another organism, and not in the table's order.

Column: 41380_2026_3686_MOESM2_ESM.xlsx-S_Table_6_ME_Expression_Correla-Supplementary_Table_6_DLPFC_Projected_DNA_methylation_ME_-_Expression_Correlations_in_Follow_up_ROSMAP_Data
Genes (1539): AARS2, ABCA2, ABCC5, ABCE1, ABLIM2, ABR, ABT1, ACAP1, ACER3, ACIN1, ACOT6, ACOT7, ACTG1, ACTL6B, ACTN2, ACTR3C, ACYP2, ADAM10, ADAM11, ADAMTS10, ADAMTS14, ADAMTS17, ADAMTS18, ADAMTS2, ADAMTS8, ADAP1, ADARB2, ADCK2, ADCK5, ADCY10, ADCY4, ADD3, ADIPOR2, ADO, ADRB3, AFAP1, AFMID, AGAP1, AGAP2, AGAP3, AGBL4, AGPAT4, AHDC1, AHR, AHRR, AIG1, AIRE, AJAP1, AK1, AKAP1, AKAP3, AKAP6, AKR1E2, AKR7A2, AKT3, ALDH1A3, ALDOC, ALG5, ALKBH3, ALKBH5, ALKBH6, ALS2CL, ALX3, ALX4, AMPD3, ANGPTL6, ANKAR, ANKH, ANKLE2, ANKRD11, ANKRD13C, ANKRD27, ANKRD30B, ANKRD33B, ANKRD37, ANKS1B, ANO4, ANO9, ANP32A, ANTXR1, ANXA11, ANXA5, AOX1, AP1M2, AP2A2, APBB1IP, APBB2, APC, APPL2, AQP1, AQP11, AQP5, ARHGAP1, ARHGAP22, ARHGAP9, ARHGDIG, ARHGEF10, ARHGEF17, ARHGEF18, ARHGEF3, ARID1B, ARID5B, ARL15, ARL5C, ARRB2, ARRDC2, ARSA, ARSG, ARSI, ARVCF, AS3MT, ASAH1, ASAP3, ASB1, ASB2, ASH1L, ASPNAT, ASPRV1, ASTN1, ASTN2, ATF6B, ATF7, ATG16L2, ATP11A, ATP1A1, ATP1B3, ATP2A3, ATP2C2, ATP4A, ATP6V0A1, ATP6V0A4, ATP8A2, ATP9B, ATPAF2, ATXN1, AURKC, AXIN1, BAALC, BAIAP2, BBX, BCAT1, BCL11A, BCL2L10, BCL7A, BCL9, BCO2, BEND4, BEND7, BHLHA9, BHLHE22, BIN1, BMP7, BMP8A, BMPER, BNIP3, BOP1, BRD4, BRF1, BRSK1, BRSK2, BSG, BTBD3, BTD, C1QL1, C1orf159, C1orf198, C1orf52, C1orf94, C2orf72, C3orf70, CA10, CABYR, CACNA1C, CACNA1E, CACNA2D4, CACNB2, CACNG4, CACNG8, CADM1, CALD1, CALM1, CAMK2G, CAMK2N1, CAMTA1, CANT1, CAPN3, CARD11, CARHSP1, CASZ1, CATSPERG, CAV1, CBFA2T3, CBLN4, CBR1, CBX2, CBX8, CCAR1, CCDC149, CCDC154, CCDC57, CCDC62, CCDC69, CCDC88C, CCDC92, CCK, CCND1, CCND2, CCNE2, CCNJL, CCT6A, CD81, CD9, CDC14B, CDC16, CDC42BPB, CDC42EP5, CDCA8, CDH11, CDH18, CDH22, CDH6, CDK18, CDK2AP2, CDK5RAP2, CDK6, CDKL2, CEL, CENPB, CEP72, CGRRF1, CHCHD10, CHCHD6, CHD5, CHID1, CHN2, CHPF, CIDEA, CIRBP, CIT, CKB, CLCN7, CLDN11, CLDND1, CLEC16A, CLIC4, CLIC6, CLN8, CLP1, CLSTN1, CMTM5, CMYA5, CNDP1, CNGA1, CNKSR3, CNNM1, CNRIP1, CNTN2, CNTN4, CNTNAP4, COBL, COL11A2, COL12A1, COL19A1, COL23A1, COL4A1, COL5A1, COL6A1, COL6A3, COL9A2, COPS3, COPZ1, CORO1C, CORO6, CORO7, COTL1, COX6A1, COXFA4L2, CPAMD8, CPEB1, CPEB4, CPNE1, CPNE2, CPNE4, CPOX, CPSF3, CPT1C, CPVL, CPXM2, CREB5, CRIP1, CRISPLD2, CRK, CRY2, CRYAB, CSMD1, CSMD2, CSMD3, CSNK1D, CSRP2, CTBP1, CTBP2, CTDP1, CTNS, CTSF, CUL1, CUX1, CXCL12, CYFIP1, CYP26B1, CYP2E1, CYP2U1, CYP51A1, DAB2IP, DACT2, DAPK2, DAPK3, DBNDD2, DCAF12, DCAKD, DCHS2, DCLK2, DCTN1, DCTPP1, DCUN1D2, DDA1, DDR1, DEF8, DEGS2, DEMA1, DENND3, DGKE, DGKI, DGKQ, DHCR24, DHRS1, DHRS12, DICER1, DIO2, DIP2C, DIRAS3, DIXDC1, DLEU7, DLG4, DLGAP2, DLL1, DLX3, DLX5, DMKN, DMPK, DNAH17, DNAJA4, DNAJB5, DNAJB6, DNAJC15, DNAJC18, DNAJC6, DNALI1, DOCK1, DOCK2, DOCK5, DOCK6, DOCK9, DOHH, DOK6, DPF1, DPP9, DPYSL4, DRC9, DRD4, DRD5, DSG2, DST, DTNA, DTNB, DTNBP1, DTX4, DUSP1, DUSP10, DUSP22, DUSP6, DUSP7, DYNC1I1, EBF1, ECE2, ECHDC2, ECHS1, EDC4, EDNRB, EEFSEC, EFNB2, EFR3A, EGFR, EHD4, EIF2AK1, EIF2AK4, EIF3M, EIF4A3, EIF4E, ELAVL3, ELFN2, ELL, ELL2, ELMO1, ELMOD3, EML2, EML3, EML6, EMP3, ENOX1, ENPP1, ENPP5, EP400, EPAS1, EPB41L4B, EPHB2, EPN1, EPS8L2, ERBB3, ERBB4, ERCC2, ERMN, ESPL1, ESRRA, ESRRG, ESYT2, ESYT3, ETV7, EVI5L, EXOC2, EXOC7, FA2H, FAAH, FADS1, FAIM, FAM107A, FAM107B, FAM110B, FAM131A, FAM131B, FAM167A, FAM174B, FAM20C, FAM47E, FAM53A, FAM53B, FAM8A1, FAR1, FAT1, FBRSL1, FBXL18, FBXO21, FBXO27, FBXO30, FBXW11, FBXW2, FBXW8, FCGRT, FCHO1, FEZ1, FGF1, FGF14, FGF9, FGFR2, FGR, FHL2, FIS1, FLII, FLRT2, FNBP1, FNDC3A, FOLH1, FOXC2, FOXD2, FOXF1, FOXF2, FOXK1, FOXK2, FOXL1, FOXM1, FOXN3, FRAS1, FRAT1, FRMD4A, FRMD4B, FRMPD2, FUT8, FXYD7, FZD5, FZD7, G0S2, GAA, GABRB3, GABRD, GABRG1, GAK, GAL, GALC, GALNS, GALNT13, GALNT9, GALR1, GAPVD1, GAS7, GCLC, GCNT2, GDAP1, GDF9, GDNF, GEMIN7, GFPT1, GGA2, GIPC1, GIPR, GJA5, GLDN, GLI3, GLI4, GLIS1, GLIS2, GLRA1, GLUD1, GNA12, GNAI1, GNG7, GOT2, GPC1, GPC5, GPLD1, GPR137B, GPR153, GPR176, GPR19, GPR37, GPR45, GPR68, GPR85, GPR88, GPRC5B, GPRC5C, GPSM3, GPT2, GRID1, GRIK4, GRIN1, GRK4, GRK5, GRM2, GRTP1, GSPT1, GSTO2, GSX1, GSX2, GTF2A2, GUCY1A2, H6PD, HAPLN2, HDAC10, HDAC4, HECW1, HEG1, HES1, HEXIM2, HEY1, HHAT, HHATL, HHIP, HIBCH, HIP1R, HIPK2, HIVEP3, HK1, HLA-A, HLA-B, HLA-C, HLA-DMA, HLA-DMB, HLA-DOA, HLA-DOB, HLA-DPB1, HLA-DRA, HLA-DRB1, HLA-F, HLCS, HLTF, HOPX, HOXB3, HOXC4, HR, HS3ST2, HS3ST3B1, HS6ST3, HSBP1L1, HSD17B7, HSF4, HSP90AB1, HSPA1B, HSPA2, HSPA9, HSPG2, HTRA1, HUNK, IARS2, IDUA, IER3, IFITM2, IGF1R, IGF2R, IGLON5, IGSF11, IKZF3, IL36R, INF2, INPP5A, INSL3, INSM2, IPMK, IQCH, ISLR2, ISOC1, ISOC2, ITFG2, ITGA2, ITGA7, ITPKB, ITPR1, IVNS1ABP, JAG2, JAKMIP3, JAM3, JARID2, JAZF1, JPH3, JPH4, JSRP1, KAT5, KCNA2, KCNA4, KCNAB1, KCNAB2, KCNG1, KCNG2, KCNH7, KCNJ1, KCNJ9, KCNK13, KCNMA1, KCNN4, KCNQ1, KCP, KDM2B, KDM4B, KHDRBS2, KHDRBS3, KIAA0513, KIAA1549, KIF18B, KIF1A, KIF21B, KIF25, KIF26A, KIF3A, KIF5C, KIFC3, KIRREL3, KLF12, KLF16, KLHDC4, KLHL2, KLHL25, KLHL28, KLHL29, KLHL32, KNDC1, KRT10, KY, LAMA2, LAMB1, LAMB2, LANCL2, LARP1B, LCK, LCLAT1, LCN10, LDB3, LDHA, LDHD, LDLRAP1, LGI2, LGI3, LGI4, LGR5, LHPP, LHX6, LIFR, LIG4, LIMCH1, LIMD1, LINGO3, LIPA, LIPE, LMF1, LMLN, LMNB2, LMO4, LMTK1, LONRF2, LPAR1, LPAR5, LPIN1, LPP, LRFN5, LRIG1, LRP12, LRP1B, LRP2, LRP4, LRPAP1, LRRC43, LRRC8B, LRRC8C, LRRC8D, LRRFIP1, LRWD1, LSM12, LTBP1, LTBP3, LTBP4, LYG1, LYPD1, LYPD6, LZTFL1, LZTS2, MACROD1, MAD1L1, MAG, MAL, MAML3, MAMSTR, MAN2A1, MAN2A2, MANBA, MAP1B, MAP2K3, MAP2K6, MAP3K10, MAP3K11, MAP4K1, MAP4K4, MAP4K5, MAP6D1, MAP7, MAPRE2, MAPT, MARCKS, MARK1, MAST3, MATR3, MBNL1, MBNL2, MCC, MCF2L, MCPH1, ME2, ME3, MEA1, MECOM, MED24, MEGF10, MEGF11, MEGF6, MEIS2, MET, METTL9, MEX3D, MFAP3, MFSD1, MFSD6, MGAT5, MGAT5B, MGMT, MICAL2, MICB, MITF, MKI67, MKLN1, MKRN2, MKX, MLST8, MLXIPL, MLYCD, MMP17, MNS1, MNT, MOBP, MOG, MPZ, MPZL1, MRPL21, MRPL39, MRPL48, MSI2, MSRA, MSRB2, MT1E, MT3, MTA1, MTHFSD, MTMR11, MTMR7, MTRR, MTSS1, MTUS1, MUC4, MXI1, MYCBP, MYLK, MYO15A, MYO16, MYO18A, MYO1D, MYO1E, MYO1F, MYO1G, MYO7A, MYO9B, N4BP2L2, NAAA, NAALADL2, NAGLU, NALCN, NAP1L5, NAT9, NAV1, NBR1, NCAM1, NCAPD3, NCOA4, NCOA7, NCOR2, NDFIP1, NDRG4, NDUFS7, NEK2, NEU1, NEUROD1, NEUROD6, NFATC1, NFATC4, NFIX, NGF, NGFR, NHLH2, NHLRC1, NINJ2, NIPA2, NIPAL3, NIPAL4, NKX3-1, NKX6-1, NKX6-2, NLE1, NLRX1, NMB, NME3, NMNAT2, NMNAT3, NOC2L, NOC4L, NOL10, NOL3, NOP56, NOS1, NOSIP, NOTCH3, NOTCH4, NOX4, NPAS3, NPDC1, NPPC, NPY1R, NRIP2, NRXN1, NSD1, NSUN2, NT5C1A, NTM, NTN1, NUAK1, NUB1, NUCB2, NUP188, NUP85, NWD1, NXN, NXPH4, OASL, OBSCN, OBSL1, OCA2, ODF2L, OLFM1, OLFM3, ONECUT2, OPA3, OPN4, OR2L13, ORAI2, OSBPL3, OSBPL5, OSCAR, OSGIN1, OXA1L, P2RX7, P4HA2, P4HB, PACRG, PALMD, PAMR1, PAOX, PAX8, PBX1, PCBP4, PCDH20, PCDHB3, PCDHB9, PCDHGA2, PCDHGA4, PCDHGB5, PCGF6, PCID2, PCOLCE, PCSK6, PCYOX1, PDCD2, PDCL3, PDE1C, PDE4B, PDE4D, PDE6B, PDE8B, PDGFA, PDGFD, PDIA2, PDLIM2, PDLIM3, PDXK, PEBP4, PECR, PELI2, PENK, PEPD, PER1, PEX14, PEX5L, PFKFB3, PGAP2, PGBD5, PGF, PHACTR1, PHLDA1, PHPT1, PHYH, PHYHIPL, PID1, PIGZ, PIK3R5, PIP4K2A, PIP5K1C, PITPNC1, PITRM1, PLCB2, PLCG2, PLCXD3, PLEK, PLEKHG1, PLEKHG5, PLEKHH1, PLIN3, PLIN5, PLXNC1, PMM2, PNKD, PNMA1, PNMA2, PNMT, PNPLA6, PODXL, POLD1, POLE, POLR3D, POLR3K, PON1, POPDC3, POU3F3, POU5F1, PPM1D, PPM1H, PPP1CC, PPP1R14A, PPP1R16B, PPP1R1C, PPP1R3B, PPP1R9A, PPP2R2C, PPP2R3C, PPP3R2, PPP5C, PPT2, PRDM16, PRDM6, PRDM8, PRELID2, PREX1, PRICKLE2, PRIMA1, PRKAG2, PRKAR1B, PRKAR2A, PRKCA, PRKCZ, PRKG1, PRMT1, PROM1, PROX1, PRPH, PRR18, PRR5L, PRR7, PRRT1, PRRX1, PSD3, PSORS1C1, PTAFR, PTDSS2, PTGDS, PTGES3, PTGFRN, PTH1R, PTMA, PTN, PTP4A2, PTPN2, PTPN4, PTPN5, PTPRE, PTPRF, PTPRG, PTPRN2, PTPRS, PWWP2B, PXDN, PXK, QDPR, RAB11FIP3, RAB27B, RABGAP1, RAD1, RAD54L2, RADIL, RAI14, RALB, RALGDS, RALGPS1, RAPGEF3, RAPGEF6, RASA1, RASA3, RASD1, RASGEF1A, RASGRF1, RASGRF2, RASSF4, RAVER1, RBM18, RBM33, RBM34, RCVRN, RECK, RECQL5, REL, RET, RFWD3, RFX8, RGL2, RGMB, RGS12, RGS14, RGS7BP, RGS9BP, RHBDF2, RHEB, RHOB, RHOQ, RHOU, RILPL1, RIMS3, RIPPLY2, RIT2, RND3, RNF103, RNF112, RNF122, RNF130, RNF135, RNF141, RNF152, RNF168, RNF170, RNF2, RNF207, RNF213, RNF220, RNFT2, RNH1, ROR1, RPA1, RPL17, RPL37, RPS6KA2, RPS6KL1, RPTOR, RTN1, RTN4RL1, RUNDC3B, RUNX2, RUNX3, RXRB, RYBP, SAC3D1, SALL1, SAMD11, SAMD12, SAMD13, SAP130, SCAMP2, SCAMP5, SCARB2, SCD, SCD5, SCFD1, SCG5, SCHIP1, SCLY, SCNM1, SCOC, SDK1, SDK2, SDS, SEC14L1, SEC31B, SEC61A2, SEMA3B, SEMA4B, SEMA5A, SEMA5B, SEMA6A, SEMA6D, SEPHS2, SERAC1, SERINC5, SERP2, SERPINA5, SETBP1, SF3A2, SFPQ, SFRP2, SFXN4, SGCD, SGSM3, SGTA, SH2B3, SH2D1B, SH2D4A, SH3BP4, SH3BP5, SH3GL1, SH3GL3, SH3GLB1, SH3PXD2A, SH3PXD2B, SHANK1, SHANK2, SHBG, SHISA2, SHISA6, SHPK, SIK3, SIPA1L2, SIRT5, SIRT7, SLC11A2, SLC12A2, SLC13A3, SLC15A4, SLC16A1, SLC16A3, SLC16A8, SLC1A2, SLC1A7, SLC20A1, SLC22A14, SLC22A23, SLC22A5, SLC24A2, SLC25A10, SLC25A23, SLC25A37, SLC25A38, SLC27A1, SLC30A10, SLC31A2, SLC35B3, SLC36A1, SLC44A2, SLC45A3, SLC4A1AP, SLC4A5, SLC4A8, SLC5A11, SLC5A8, SLC7A14, SLC8A1, SLC9A3, SLFN13, SLIT1, SLITRK1, SMAD5, SMAP2, SMARCA4, SMOC2, SMURF1, SMYD2, SMYD3, SMYD5, SNCA, SND1, SNED1, SNRNP40, SNX11, SNX17, SNX29, SNX31, SNX6, SOBP, SOCS1, SORBS2, SORCS2, SORD, SOS2, SOX18, SOX21, SPAG1, SPAG5, SPATA13, SPATA20, SPATA6, SPATS2L, SPHKAP, SPI1, SPNS2, SPOCK2, SPON2, SPSB1, SPTB, SPTBN1, SPTBN4, SRCIN1, SRGAP3, SRL, SSRP1, SSTR4, ST18, ST3GAL1, ST3GAL3, ST6GAL1, ST6GALNAC5, ST7, ST8SIA1, ST8SIA5, STAC, STARD13, STK11IP, STMN1, STMN4, STOX2, STX2, SUB1, SUCLA2, SULF1, SULT2B1, SUSD1, SYNE1, SYNGAP1, SYNJ2, SYNM, SYNPO, SYNPO2, SYT1, SYT11, SYT12, SYT16, SYTL1, TACC2, TAGLN3, TALDO1, TANC1, TAPBPL, TAS1R3, TBC1D1, TBC1D16, TBC1D2, TBC1D4, TBCD, TBCE, TBX15, TBX2, TBX3, TCTN1, TEAD3, TECPR1, TECPR2, TESC, TEX264, TF, TFDP1, TFEB, TGFB1I1, TGFBR2, THAP3, THBS2, THOP1, THRB, THSD7A, TIGD6, TIMELESS, TIMP2, TIPE3, TJP2, TLE4, TLR2, TM4SF1, TM9SF2, TMC6, TMCC1, TMCC2, TMCC3, TMEFF2, TMEM106C, TMEM117, TMEM125, TMEM132B, TMEM132C, TMEM132D, TMEM132E, TMEM139, TMEM161B, TMEM17, TMEM175, TMEM201, TMEM26, TMEM41B, TMEM44, TMEM51, TMEM63C, TMOD2, TMTC2, TMTC4, TNFAIP2, TNFRSF1B, TNIK, TNK1, TNKS2, TNNI3, TNNT3, TNRC6C, TNXB, TOLLIP, TOP1MT, TOR3A, TOX, TP53I13, TP73, TPBG, TPPP, TRAF3IP2, TRAF7, TRAIP, TRAPPC9, TREX1, TRIB1, TRIL, TRIM2, TRIM26, TRIM39, TRIM44, TRIM67, TRIM72, TRIO, TRIP12, TRPM4, TRPS1, TRPV3, TSKU, TSPAN12, TSPAN5, TSPAN8, TSPYL4, TSSC4, TTBK1, TTC22, TTC39A, TTC7A, TTC7B, TTF1, TTLL13, TTYH1, TTYH2, TUBA1C, TUBB, TUBGCP5, TULP4, TUSC1, TXNDC11, TXNDC17, TYRO3, UBASH3B, UBE2E2, UBE2E3, UBE2G1, UBE2QL1, UBE2T, UBN1, UCHL3, UCP2, UFC1, UGT8, UHRF1, UNC119B, UNC5C, UNC5CL, UNG, UPP1, UQCRC1, UQCRQ, USP22, USP33, USP44, USP48, UST, UTRN, VDAC2, VENTX, VIPR2, VLDLR, VPS37B, VPS53, VPS72, VTI1A, VWA5B2, WDFY2, WDR18, WDR20, WDR27, WDR35, WDR73, WDR82, WDR90, WFIKKN2, WIPF1, WNK2, WNK4, WNT1, WNT4, WNT6, WWOX, WWP2, WWTR1, XKR4, XKR6, XYLT1, YPEL2, ZBTB3, ZBTB43, ZBTB44, ZBTB46, ZC3H11A, ZCCHC14, ZDHHC12, ZDHHC13, ZDHHC14, ZDHHC20, ZEB2, ZFAT, ZFP36L1, ZFP36L2, ZFP41, ZIC5, ZMIZ1, ZMYND11, ZMYND15, ZNF135, ZNF14, ZNF141, ZNF146, ZNF148, ZNF200, ZNF205, ZNF215, ZNF232, ZNF236, ZNF267, ZNF287, ZNF300, ZNF385A, ZNF417, ZNF418, ZNF423, ZNF442, ZNF487, ZNF501, ZNF517, ZNF532, ZNF566, ZNF570, ZNF577, ZNF579, ZNF598, ZNF605, ZNF610, ZNF649, ZNF721, ZNF727, ZNF790, ZNF827, ZNF841, ZNF844, ZSCAN1, ZSCAN18, ZSCAN2

Column: 41380_2026_3686_MOESM2_ESM.xlsx-S_Table_7_1_hdWGCNA-blue-Supplementary_Table_S7_1_Module_Membership_of_human_hdWGCNA-blue_OLG_co-expression_module
Genes (243): ABHD12, ACSBG1, ACTN2, ADAMTS18, ADGRB3, AFF3, AGBL1, AGPAT4, AGTPBP1, AIG1, ANKRD18A, AP1S2, ARHGAP22, ARHGEF4, ARSI, ASPA, ATP10B, ATP8A1, ATP9B, BABAM2, BACE2, BRMS1L, C2CD2, CARNS1, CATSPERT, CDK18, CDKL2, CHN2, CHRM5, CNTNAP3, CNTNAP4, COL16A1, COL18A1, CORO2B, CPEB1, CRYBG3, CTDSPL, DHCR24, DLC1, DNAH17, DNM2, DOCK10, DOCK3, DPYD, DPYSL5, DST, DTNA, DTNB, EEPD1, EFR3B, ELN, ELOVL6, ELOVL7, EML1, ENPP6, EPB41L2, EPHB2, EVL, FAM124A, FAM171A1, FAT1, FBXL2, FBXO32, FGD4, FHIT, FLNB, FMNL2, FSTL5, GALNT15, GARNL3, GNG7, GPHN, GPI, GPIHBP1, GRIA3, GRIK4, GSN, GTF2IRD1, HDAC9, HECTD4, HEG1, HIP1R, HIVEP3, HYDIN, INTU, IQCJ-SCHIP1, ITGA2, ITGAV, JAKMIP3, KCNQ1, KCTD7, KCTD8, KIF21A, KIF5C, KNOP1, LDB3, LGR5, LLGL2, LPCAT2, LRP2, LRRC4B, LRRC63, LRRFIP1, LSS, MACROD2, MAGI1, MAN2A1, MAP3K7, MAPK10, MAPRE2, MAX, MBNL3, MCF2L2, MEIS1, MGAT5, MOBP, MSI2, MSRA, MTCL1, MTHFD1L, MVB12B, MYLK, MYO1D, MYO1E, MYO9B, NAV2, NBPF12, NDE1, NEGR1, NKAIN2, NTM, OTUD7A, PACS2, PALM, PAPSS1, PAQR6, PARD3B, PCLO, PCSK6, PDE11A, PDE1A, PDE4D, PDE4DIP, PDIA2, PHACTR1, PI16, PKP4, PLA2G4C, PLCH2, PLCL1, PLEKHG1, PLXND1, POGZ, PPP1R12B, PPP2R2C, PRELID2, PRKCA, PRR5L, PSD3, PTPRE, PTPRK, RAB11FIP4, RAD51B, RAI14, RANBP17, RAPGEF5, RASGEF1C, RASGRF1, RASGRF2, RBFOX1, RBM25, RIC3, RILPL1, RIMS1, RNF152, RNF180, RPS6KA2, RPS6KL1, RXRA, RYR2, SAMD12, SAMD4A, SASH1, SCAPER, SCCPDH, SCRG1, SEC14L5, SEMA4B, SEMA4D, SEMA5A, SETBP1, SFMBT2, SGCD, SGIP1, SGSM1, SH3PXD2A, SLC13A3, SLC22A23, SLC25A13, SLC25A29, SLC35D2, SLC39A11, SLC4A8, SLC5A11, SMOC1, SMURF1, SNX24, SNX29, SOBP, SORL1, SPATA6, SSBP3, STAT2, SYNJ2, TAGLN, TANC1, TANC2, TBC1D12, TBL1X, TENM4, TESK2, TF, TIMM23B, TLK1, TLN2, TMEM117, TMEM140, TMEM165, TMEM63A, TNFRSF21, TNS1, TOX3, TRAK1, TRPV5, TSPAN5, TTLL11, TTLL5, TUBB2B, USP6NL, ZDHHC14, ZDHHC20, ZKSCAN1, ZSWIM6

Column: 41380_2026_3686_MOESM2_ESM.xlsx-S_Table_7_2_hdWGCNA-turquoise-Supplementary_Table_S7_2_Module_Membership_of_human_hdWGCNA-turquoise_OLG_co-expression_module
Genes (1426): AAMP, AASDHPPT, ABCA8, ABHD12B, ACAA1, ACADM, ACSL3, ACTB, ACTG1, ADAMTS8, ADAR, ADH5, ADI1, ADRM1, AGBL5, AGPAT1, AHSA1, AIF1L, AIMP2, AIP, AK2, AK6, AK8, AKAP11, AKR1B1, AKR7A2, AKTIP, ALDOA, ALKBH2, ALKBH7, AMBRA1, AMER2, ANAPC11, ANAPC16, ANKRA2, ANKRD37, ANKRD65, ANKUB1, ANLN, ANP32B, ANXA5, ANXA7, AP2S1, APEX1, APH1A, APLP1, APLP2, APOD, APOO, APP, ARAF, ARF1, ARF4, ARF5, ARFGAP2, ARGLU1, ARHGAP15, ARHGAP6, ARHGDIA, ARL2BP, ARL4A, ARL5A, ARL6IP4, ARL6IP5, ARL8A, ARLN, ARMC9, ARPC1A, ARPC3, ARPC5, ARPP19, ARPP21, ASAH1, ASF1A, ASNSD1, ATF4, ATG16L2, ATOH8, ATOX1, ATP1B1, ATP5F1A, ATP5F1B, ATP5F1D, ATP5F1E, ATP5IF1, ATP5MC1, ATP5MC2, ATP5MC3, ATP5ME, ATP5MG, ATP5MJ, ATP5MK, ATP5PB, ATP5PD, ATP5PF, ATP6AP1, ATP6AP2, ATP6V0B, ATP6V0E1, ATP6V0E2, ATP6V1D, ATP6V1E1, ATP6V1F, ATP6V1G1, ATRAID, ATXN7L3B, AUP1, AURKAIP1, AVPI1, AZGP1, B2M, BAD, BAG1, BAIAP2L1, BAIAP2L2, BANF1, BAX, BBIP1, BBLN, BCAP31, BCL2L14, BEX1, BEX2, BEX3, BEX4, BLOC1S4, BLVRB, BNIP3, BNIP3L, BOK, BOLA1, BOLA3, BPGM, BRK1, BRMS1, BSG, BTBD16, BTF3, BTG1, BTG3, BUB3, BUD31, C11orf58, C11orf68, C11orf71, C12orf57, C14orf119, C15orf61, C19orf53, C19orf81, C1QBP, C1orf122, C1orf56, C8orf34, C9orf78, CA2, CACYBP, CALM1, CALM3, CALR, CAMK2N1, CAMLG, CAP1, CAPN3, CAPNS1, CBR1, CBX3, CCDC12, CCDC124, CCDC127, CCDC167, CCDC85B, CCND3, CCNDBP1, CCNI, CCT2, CCT3, CCT4, CCT5, CCT6A, CCT7, CD164, CD59, CD63, CD81, CD82, CD9, CDC42EP1, CDC50A, CDIPT, CDK2AP2, CDKN1B, CDKN1C, CDKN2A, CDKN2C, CEP15, CERS2, CES4A, CFL1, CFL2, CFTR, CGGBP1, CHCHD2, CHCHD3, CHMP2A, CHMP5, CHORDC1, CHPF, CIAO2B, CIB1, CINP, CISD2, CKB, CLCA4, CLCN3, CLCN4, CLDND1, CLEC11A, CLN8, CLOCK, CLTA, CLTB, CLU, CMTM5, CNBP, CNDP2, CNIH4, CNOT7, CNP, COA3, COA4, COA5, COA6, COMMD6, COMT, COPE, COPS6, COPS9, COPZ1, CORO1B, COX4I1, COX5A, COX5B, COX6B1, COX6C, COX7A2, COX7B, COX7C, COXFA4, CPB2, CRBN, CREB3, CRIPT, CRLF3, CRNKL1, CRTC3, CRYAB, CSDE1, CSRP1, CSTB, CTNNA1, CTSF, CTSL, CUEDC2, CUTA, CWC15, CXCR4, CXorf38, CYB5A, CYB5R1, CYB5R2, CYB5R3, CYC1, CYCS, CYSTM1, DACT3, DAD1, DAPK1, DAZAP2, DBI, DCTN2, DCTN3, DCTN6, DCXR, DDIT3, DDIT4, DDRGK1, DDT, DDX1, DDX21, DDX3X, DDX5, DEDD2, DEGS1, DEK, DENND1B, DEXI, DGKG, DGKH, DHCR7, DHRS4L2, DHRS7, DIPK1C, DMAC1, DNAAF2, DNAH11, DNAJA1, DNAJB1, DNAJB6, DNAJC12, DNAJC19, DNER, DOCK2, DOHH, DPF2, DPM3, DPYSL2, DRAP1, DSTN, DUSP1, DYNC1I2, DYNLL1, DYNLRB1, DYNLT1, EBNA1BP2, ECH1, EDF1, EEF1A1, EEF1B2, EEF1D, EEF2, EFCAB10, EFCAB14, EFCAB3, EFHD1, EI24, EID1, EIF1, EIF1AX, EIF1B, EIF2B5, EIF2S2, EIF3D, EIF3E, EIF3F, EIF3G, EIF4A1, EIF4A2, EIF4A3, EIF4G2, EIF4H, EIF5, EIF5A, ELOB, ELOC, ELOF1, ELOVL1, ELP5, EMC10, EMC2, EMC4, EMC6, EMC7, ENDOD1, ENO1, ENO4, ENOPH1, ENY2, EPB42, EPHA3, EPHX1, ERH, ERLEC1, ERMN, ERP29, ETFB, ETFRF1, ETV5, EVI2A, EXOC5, FAABTP, FAAP20, FADS1, FADS2, FAIM2, FAM174C, FAM181B, FAM184B, FAM199X, FAM221A, FAM50B, FASN, FAU, FBXO2, FBXO3, FBXO44, FEM1C, FEZ1, FILIP1L, FIS1, FKBP2, FKBP4, FKBP8, FLOT1, FSCN1, FTH1, FTL, FUNDC2, FUT9, FYRD1, FYTTD1, G6PC3, GABARAPL2, GABRR1, GADD45GIP1, GAMT, GAPDH, GATM, GCA, GCSH, GDE1, GDI1, GDI2, GET1, GET3, GGACT, GJB1, GLOD4, GLTP, GLUD1, GLUL, GNAI1, GNAL, GNG5, GNL3, GOLGA7, GORASP2, GOT1, GPATCH11, GPM6B, GPN3, GPR37, GPR62, GPR75-ASB3, GPRC5B, GPX1, GPX4, GRB14, GRHPR, GRK5, GRPEL1, GSTK1, GSTO1, GSTP1, GTF2A2, GTF2H5, GTF3A, GTF3C6, GUK1, H2AC25, H2AC6, H2AJ, H2AZ1, H2AZ2, H2BC21, H3-3B, H4C3, HAX1, HCFC1R1, HDAC2, HDDC2, HDDC3, HEBP1, HEPN1, HERPUD1, HEXIM1, HFE, HINT1, HINT2, HLA-A, HLA-C, HMGB1, HMGN2, HMGN3, HNMT, HNRNPA2B1, HNRNPC, HNRNPDL, HNRNPF, HNRNPH3, HNRNPK, HNRNPR, HOOK2, HS3ST5, HSBP1, HSD11B1, HSD17B10, HSD17B11, HSD17B4, HSP90AA1, HSP90AB1, HSP90B1, HSPA1A, HSPA1B, HSPA2, HSPA5, HSPA8, HSPB1, HSPBP1, HSPD1, HSPH1, HTRA1, HTRA2, IDH3A, IDI1, IFI27L2, IFIT3, IFIT5, IFNGR2, IFRD2, IGSF8, IK, ILF2, IMP3, IMP4, IMPDH2, ING4, INPP1, INSIG2, INSYN2A, IQCK, IRF2BP2, IRS2, ISCU, ISG20, ISOC2, ITGB1, ITM2A, ITM2B, ITM2C, ITPK1, JAGN1, JMJD6, JOSD2, JTB, KAT5, KBTBD2, KBTBD3, KBTBD6, KCNJ10, KCNK1, KCTD4, KDM5B, KDSR, KIAA1143, KIAA1191, KIT, KLF3, KLHDC2, KLHL28, KLK6, KPNB1, KRAS, KRT10, L3MBTL3, LACTB2, LAMP1, LAMP2, LAMTOR1, LAMTOR3, LAMTOR4, LAMTOR5, LANCL1, LAP3, LAPTM4A, LARP6, LAYN, LDHB, LDLRAD3, LDOC1, LEPROTL1, LGALS3BP, LHPP, LIN7C, LITAF, LLGL1, LNPK, LPIN2, LRATD2, LRP4, LRPAP1, LRRC58, LRRTM3, LSM2, LSM3, LSM4, LSM5, LSM8, LTAP1, MAD2L2, MAF1, MAG, MAGED2, MAGEF1, MAGEH1, MAGOH, MAK, MAL, MAMDC2, MANF, MAP1LC3B, MAP6D1, MAP7D1, MAPRE1, MARCKSL1, MAT2B, MCRIP1, MCRS1, MDH1, MDH2, MEAF6, MECOM, MED10, MED11, MED29, MED30, MED4, METTL26, METTL3, MFF, MGST3, MICOS13, MID1IP1, MIEN1, MIGA1, MITD1, MKNK2, MLF2, MLX, MMP24, MORF4L1, MORF4L2, MPC1, MPC2, MPLKIP, MRFAP1, MRI1, MRPL18, MRPL20, MRPL21, MRPL24, MRPL32, MRPL34, MRPL36, MRPL4, MRPL40, MRPL43, MRPL51, MRPL52, MRPL54, MRPL55, MRPL57, MRPS10, MRPS12, MRPS18B, MRPS33, MRPS34, MRPS6, MRPS7, MS4A5, MSMO1, MSRB1, MT1E, MT2A, MT3, MTCH1, MTDH, MTLN, MTTP, MTX1, MTX3, MUSK, MXD1, MYDGF, MYL12A, MYL12B, MYL6, MYO10, MZT2B, NAA20, NAA38, NAALAD2, NABP2, NACA, NACA2, NACAD, NACC1, NAPA, NAXE, NBDY, NBPF1, NCBP2AS2, NDN, NDRG1, NDRG2, NDUFA1, NDUFA12, NDUFA2, NDUFA5, NDUFA8, NDUFAB1, NDUFAF3, NDUFAF4, NDUFB10, NDUFB11, NDUFB2, NDUFB3, NDUFB4, NDUFB5, NDUFB6, NDUFB7, NDUFB9, NDUFC1, NDUFS2, NDUFS3, NDUFS6, NDUFS7, NDUFS8, NDUFV1, NDUFV2, NECAP2, NENF, NFKBIA, NFYA, NHP2, NHSL2, NICOL1, NIFK, NINJ1, NME3, NMRK1, NMUR2, NOL7, NOLC1, NOP10, NOP53, NOP56, NPC2, NPM1, NPTX2, NR4A2, NRDC, NRIP2, NSL1, NT5C, NT5C3B, NTMT1, NUBP2, NUCLEOLIN, NUDC, NUDCD2, NUDT1, NUDT16L1, NUPR1, OAZ2, OCIAD1, OLIG1, OLIG2, OMG, OOEP, OPALIN, ORMDL1, OSGEPL1, OST4, OSTF1, P4HB, PA2G4, PACC1, PAIP1, PALLD, PAPOLA, PAQR3, PAQR4, PARK7, PARP1, PAXX, PCBD1, PCBP1, PCDH10, PCDH17, PCMTD2, PCNA, PCNP, PCSK1N, PDAP1, PDCD10, PDE5A, PDHB, PDIA4, PDK4, PDP2, PDXDC1, PDZD8, PEA15, PEBP1, PEF1, PEPD, PES1, PEX16, PFDN1, PFDN2, PFDN4, PFDN5, PFN1, PGAM1, PGK1, PGLS, PGRMC1, PHB1, PHB2, PHF5A, PHGDH, PHLDA3, PHYHIPL, PIGC, PIGH, PIGP, PIK3IP1, PIM3, PIN1, PINK1, PIP4K2C, PIP4P1, PIP4P2, PITHD1, PJA2, PKD2L2, PLAAT3, PLAAT4, PLD5, PLEKHA6, PLEKHA7, PLEKHB1, PLEKHH2, PLIN2, PLLP, PLP1, PLPBP, PLPP2, PMP22, PMPCB, PMVK, PNKD, PNMA1, PNPLA2, PNPT1, PNRC1, PNRC2, POGK, POLD2, POLDIP3, POLE3, POLE4, POLR1F, POLR2C, POLR2D, POLR2E, POLR2G, POLR2I, POLR2J, POLR2K, POLR2L, POMP, POP4, POP7, PPA1, PPCS, PPDPF, PPIA, PPIB, PPIF, PPM1G, PPM1K, PPP1CC, PPP1R14A, PPP1R15B, PPP1R8, PPP6C, PRADC1, PRAF2, PRCD, PRDM8, PRDX1, PRDX3, PRDX4, PRDX5, PRDX6, PRELID1, PRKAR1A, PRMT1, PRNP, PROX1, PRR13, PSAP, PSAT1, PSIP1, PSMA7, PSMB1, PSMB2, PSMB3, PSMB5, PSMB6, PSMB7, PSMC3, PSMC4, PSMC5, PSMD4, PSMD6, PSMD7, PSMD8, PSME1, PSRC1, PTEN, PTGDS, PTGES3, PTGR1, PTMA, PTN, PTP4A1, PTTG1IP, PUF60, PWWP3B, PYGL, PYURF, QDPR, QSOX1, QSOX2, RAB11A, RAB11B, RAB14, RAB33A, RAB3IP, RAB5B, RAB5IF, RABAC1, RAC1, RACGAP1, RACK1, RAD21, RAD23A, RALA, RAN, RANBP1, RAPH1, RBIS, RBM42, RBM8A, RBP1, RBX1, RCN2, RDH14, RDX, REEP3, REEP5, RELN, RER1, RETREG2, REX1BD, RGCC, RGN, RHEB, RHOA, RHOB, RHOBTB3, RHOG, RHOU, RIDA, RIOX2, RNASE1, RNASEH2C, RNF126, RNF141, RNF167, RNF181, RNF187, RNF5, RNF7, RNH1, RNPS1, RO60, ROGDI, ROMO1, RPF1, RPL10, RPL10A, RPL11, RPL13, RPL13A, RPL14, RPL15, RPL18, RPL18A, RPL19, RPL21, RPL22, RPL22L1, RPL23, RPL23A, RPL24, RPL27, RPL27A, RPL28, RPL29, RPL3, RPL30, RPL31, RPL32, RPL34, RPL35, RPL35A, RPL36, RPL36AL, RPL37, RPL37A, RPL38, RPL4, RPL41, RPL5, RPL6, RPL7, RPL7A, RPL7L1, RPL8, RPL9, RPLP0, RPLP1, RPLP2, RPN1, RPS11, RPS12, RPS13, RPS14, RPS15, RPS15A, RPS16, RPS17, RPS18, RPS19, RPS19BP1, RPS2, RPS20, RPS21, RPS23, RPS24, RPS25, RPS26, RPS27, RPS27A, RPS27L, RPS28, RPS29, RPS3, RPS3A, RPS4X, RPS5, RPS6, RPS7, RPS8, RPS9, RPSA, RRAGA, RRN3, RSL24D1, RTKN, RTL8A, RTL8C, RTN3, RTRAF, RUVBL1, S100A1, S100A13, S100A6, S100B, S1PR5, SAC3D1, SAMD8, SAP18, SAR1B, SARAF, SAT2, SBDS, SCAF1, SCAMP2, SCAMP3, SCAND1, SCD, SCNM1, SCOC, SCRN3, SCUBE3, SDE2, SDF2, SDF2L1, SDHAF1, SDR39U1, SEC11C, SEC13, SEC22C, SEC61B, SEC61G, SEC62, SECISBP2, SELENOF, SELENOK, SELENOM, SELENOP, SELENOS, SELENOT, SELENOW, SEPTIN4, SEPTIN7, SEPTIN8, SERF2, SERINC1, SERINC3, SERPINB1, SETD4, SF1, SF3B2, SF3B5, SF3B6, SFRP1, SFT2D1, SGCB, SGCE, SH2D6, SH3BGRL3, SHC4, SHISA4, SHOC1, SIRT2, SIVA1, SKP1, SLC12A2, SLC22A17, SLC25A1, SLC25A11, SLC25A3, SLC25A4, SLC25A5, SLC25A6, SLC31A2, SLC35A4, SLC35A5, SLC35B1, SLC35B2, SLC35F1, SLC38A1, SLC38A2, SLC39A1, SLC39A6, SLC44A5, SLC47A1, SLC48A1, SLC4A2, SLITRK1, SMARCA5, SMARCC2, SMC2, SMC3, SMDT1, SMIM15, SMIM29, SMU1, SMUG1, SNAPIN, SNRNP25, SNRPB2, SNRPC, SNRPD1, SNRPD2, SNRPE, SNRPF, SNRPG, SNTG2, SNU13, SNUPN, SNW1, SNX17, SNX25, SNX3, SOCS5, SOD1, SOWAHA, SOX10, SPARC, SPCS1, SPCS2, SPDYE16, SPDYE2, SPDYE3, SPDYE5, SPHK2, SPINT2, SPMIP2, SPP1, SQLE, SQSTM1, SRI, SRP14, SRP9, SRSF10, SRSF2, SRSF3, SRSF5, SRSF7, SRSF9, SSB, SSNA1, SSR2, SSR4, SSU72, ST13, ST8SIA1, STARD7, STIP1, STMN1, STMN4, STOML2, STRADB, STX10, SUB1, SUCLA2, SUCLG1, SUMO1, SUMO2, SUMO3, SUN2, SUPT4H1, SURF1, SURF4, SVBP, SVIP, SYF2, SYNC, SYNGR2, SYPL1, SYT11, TAB1, TAF12, TAF7, TALDO1, TAX1BP1, TAX1BP3, TBCB, TCEAL1, TCEAL4, TCEAL7, TCEAL8, TCEAL9, TCERG1L, TCP1, TECR, TEX264, TFAM, TGOLN2, THBS4, THRA, TIAL1, TIMM10, TIMM13, TIMM17B, TIMM8B, TIMMDC1, TINF2, TKT, TLN1, TM2D3, TMA7, TMBIM6, TMCO1, TMED2, TMED4, TMED9, TMEM125, TMEM126A, TMEM134, TMEM147, TMEM14C, TMEM151A, TMEM167A, TMEM167B, TMEM179B, TMEM183A, TMEM219, TMEM258, TMEM50A, TMEM53, TMEM59, TMEM60, TMEM98, TMEM9B, TMSB10, TMSB4X, TMT1A, TMUB2, TNKS2, TOM1L1, TOMM20, TOMM22, TOMM7, TOX4, TPD52L1, TPI1, TPP1, TPPP3, TPRKB, TPT1, TRABD, TRAM1, TRAM1L1, TRAPPC1, TRAPPC3, TRHDE, TRIM13, TRIM28, TRIM47, TRIR, TRMT10B, TRMT10C, TRMT112, TRPC5, TRUB2, TSC22D1, TSC22D4, TSN, TSPAN3, TSPO, TSPYL4, TSR3, TSSC4, TTC1, TTLL7, TTYH1, TUBA1A, TUBA1B, TUBB, TUBB4A, TUFM, TXN, TXN2, TXNIP, TXNRD1, U2AF2, UBA1, UBA52, UBAC1, UBB, UBC, UBE2B, UBE2L3, UBL5, UBXN1, UCHL1, UFC1, UGT8, UNC50, UQCC3, UQCC6, UQCR10, UQCR11, UQCRB, UQCRFS1, UQCRH, UQCRHL, UQCRQ, UROS, USE1, USP11, UXT, VAMP3, VAPA, VBP1, VCP, VDAC2, VEGFB, VEZF1, VMA12, VMA22, VPS25, VPS28, VPS29, VPS4A, VPS72, VXN, WBP2, WIPI1, XBP1, XPO5, XRCC6, YBX1, YIF1A, YIF1B, YIPF3, YIPF5, YIPF6, YWHAB, YWHAE, YWHAQ, ZBED11, ZCCHC17, ZFAND5, ZNF181, ZNF281, ZNF302, ZNF32, ZNF358, ZNF514, ZNF565, ZNF622, ZNF677, ZNF706, ZNF771, ZNF90, ZNHIT1, ZNHIT3

Column: 41380_2026_3686_MOESM2_ESM.xlsx-S_Table_8_Mouse_pink_module-Unnamed_2
Genes (363): ACSBG1, ADAM9, ADAMTS4, ADARB1, ADCY7, ADI1, ADIPOR2, ADO, AGMO, ALPL, ALS2CL, AMOTL2, ANKUB1, ANLN, ANO1, APEH, APLN, APOD, ARFGAP3, ARHGAP42, ARHGEF10, ARHGEF40, ARL13B, ARPIN, ARRDC3, ARVCF, AS3MT, ASAH2, ASPA, ATP2A3, AVEN, B3GNT9, BAHCC1, BCAS1, BCL2L15, BORA, CACNG4, CACNG5, CARHSP1, CARNS1, CAST, CCDC157, CCDC82, CCP110, CD83, CDC37L1, CDC42EP1, CDC42EP2, CDK19, CDK5RAP2, CDR2L, CERCAM, CERS2, CHN2, CIDEB, CLDN11, CLIC4, CLN5, CNP, CNTN2, CRYAB, CSRP1, CTXN3, CUEDC1, CYP27A1, DBNDD2, DDAH1, DDC, DDO, DDR1, DENND5A, DHRS11, DNAJB2, DOCK5, DRC8, DUSP16, EDNRB, EFHD1, ELOVL5, EML2, ENDOD1, ENPP4, ENPP6, ENTPD2, EPAS1, EPHB1, ERBB3, ERBIN, ERMN, ETNPPL, EVI2A, FA2H, FADS6, FAM222A, FAM234A, FBXO17, FBXO32, FGD3, FGF1, FGFR2, FKBP11, FNDC5, FOXN3, FRMD8, GAB1, GAB2, GALNT10, GALNT6, GATM, GBE1, GDPD2, GJB1, GJC2, GJC3, GLTP, GLUL, GNA12, GNG11, GNG8, GNRH1, GPLD1, GPR37, GPR62, GPRC5B, GRB14, GSTT2, HACL2, HAPLN2, HHATL, HHIP, HSDL2, ID4, IDUA, IKBIP, IL15RA, IL33, IMPA2, INPP4B, INPP5A, INSC, ISOC1, ITGB1, ITGB4, JAM2, JOSD2, JUP, KAT2B, KCNG4, KCNH2, KCNJ10, KCNK13, KCTD9, KDM8, KIF13A, KIF13B, KIF1C, KIZ, KLHL33, KLHL4, LBH, LDB3, LEF1, LFNG, LGI3, LITAF, LMF2, LMTK1, LPAR1, LPIN1, LRRC1, LRTM2, LSG1, LTBP3, MAG, MAL, MAOB, MBOAT1, MBP, MCAM, MEGF10, MICALL1, MINDY1, MMP14, MMP15, MOB3B, MOBP, MOG, MSI1, MTMR11, MTUS1, MYO1D, MYRF, NACC2, NBAS, NEK7, NINJ2, NIPAL2, NIPAL4, NKAIN1, NKX2-2, NKX6-2, NMRAL1, NPC1, NTN1, OLFML1, OLIG1, OLIG2, OPALIN, OSBPL7, P3H4, PACS2, PAQR6, PCP4L1, PCYT1A, PDE1C, PDE8A, PDLIM2, PHLDA3, PHLDB1, PIGA, PIK3C2B, PIP4K2A, PLCL1, PLEKHB1, PLEKHG1, PLEKHG3, PLEKHH1, PLEKHO2, PLLP, PLP1, PLS1, PLXNB3, PNPLA2, POGK, POLD4, POLL, POMC, PPP1R14A, PRIMA1, PRKCD, PRR18, PRR5L, PRRC1, PRRG1, PSAT1, PTCH1, PTPN11, PTPN13, PYGM, QDPR, RAB31, RAB37, RAPGEF3, RASSF2, RASSF8, RCBTB1, REC8, RETREG1, RETSAT, RFFL, RFLNB, RFX4, RFXANK, RGMA, RGS3, RHOG, RHOQ, RNF122, RNF13, RNF152, RTEL1, S1PR5, SCARB2, SDC2, SDHC, SDSL, SEC14L5, SELENBP1, SELENOP, SEMA6D, SERPINE2, SGSH, SH3PXD2B, SHC1, SHTN1, SIRT2, SLAIN1, SLC13A3, SLC18A2, SLC20A2, SLC29A1, SLC39A12, SLC44A1, SLC48A1, SLC6A9, SLU7, SMAD7, SMOC1, SNCG, SNX33, SNX8, SOX10, SOX13, SOX2, SPARC, SPOCK3, SPSB1, SRPK3, SSH1, SSPN, SV2C, SVIP, SYNPO2, TBC1D4, TEX9, TFEB, TJP2, TMBIM1, TMCC3, TMED10, TMEM125, TMEM229A, TMEM278, TMEM39A, TMEM47, TMEM51, TMEM63A, TMPO, TMPRSS5, TMTC2, TNFAIP6, TNNI1, TNRC6A, TPPP3, TPRN, TRIM26, TRIM36, TRIM59, TRIM7, TRMT2B, TSPAN2, TTC39A, TTLL9, TTYH2, UNC45B, UNC5B, USP54, UVSSA, VANGL1, VEZF1, VWA8, WHRN, WLS, WNK1, WNK4, WWP1, ZCCHC24, ZDHHC20, ZIC1, ZIC2, ZIC4, ZIC5, ZKSCAN7
